Paper: PMC5845745
Gene lists read by software from the paper's tables and supplementary files (Rummagene). Names were converted to human gene symbols, whatever the organism studied; row order is not kept.

Column: fphar-09-00155.nxml--Primer
Caption: Table **1**  Primer sequences used Real-Time PCR experimentGAPDHTNF-αIL-1βIL-6IL-8MMP-1MMP-3COX-2LPLFABP4
Genes (6): FABP4 GAPDH IL6 LPL MMP3 PTGS2
